Gene lists read by software from the paper's tables and supplementary files (Rummagene). Names were converted to human gene symbols, whatever the organism studied; row order is not kept.

Genes (33): TYMP LONP1 POLG2 SLC25A23 EXOG POLRMT OSGEPL1 GFM1 DNAJC11 ENDOG MGME1 DNA2 MICU1 POLG TOP1MT LIG3 FBXL4 APTX PIF1 TOP3A RECQL4 OGG1 MCUB MICU2 ATAD3B DGUOK PNKP TK2 NEIL2 SUCLA2 DNAJA3 NEIL1 NTHL1
Column: MDS-33-1591-s016.docx-0-mtDNA_maintenance
Caption: association in both cohorts, suggesting multiple genes contribute to the observed signal (Supplemental Table **S16**)  Table S16. Pathway_gene_analysis  Click here for additional data file

Genes (46): SUCLG1 TDP1 SMDT1 DNA2 FBXL4 MCU GFM1 NEIL1 LIG3 RNASEH1 DNAJC11 MGME1 SLC25A23 DGUOK DNAJA3 MCUB PIF1 UNG RRM2B TOP1MT LONP1 OGG1 MICU1 NT5M TFAM ATAD3A NEIL2 SSBP1 RECQL4 POLG ATAD3B APTX POLG2 OSGEPL1 POLRMT PNKP TYMP FEN1 NUCB2 MCUR1 MICU2 EXOG TOP3A AFG3L2 SUCLA2 NTHL1
Column: MDS-33-1591-s016.docx-0-mtDNA_maintenance_2
Caption: association in both cohorts, suggesting multiple genes contribute to the observed signal (Supplemental Table **S16**)  Table S16. Pathway_gene_analysis  Click here for additional data file

Genes (1473): ERBB3 IL4R MKKS MINAR1 CYP1A1 SNCAIP SPINT1 DLEC1 FOCAD ANK3 CCDC171 PARP4 C16orf78 SYNE1 KMT2D MMP9 USP36 TNRC18 SNX25 STK31 RP1L1 ANKRD26 CFAP57 AKNA SPATA31H1 WDR19 CFAP43 PPM1M RALGAPB MPDZ DCC PRUNE2 ETV7 NUMA1 SLX4 DNAH3 MEGF6 DOP1B R3HCC1L UNC45B KMT2C SPTBN1 ERCC6 VCL EGFLAM GPRC5C CD109 MYO3B CPAMD8 CFAP65 FRMPD2 CLSTN1 FANK1 MFSD12 RIMS2 GOLGB1 FBN1 INO80D POM121L2 TCF3 DCDC1 CAPN13 CCDC191 BIRC6 MCM8 HEATR5A RECQL4 CKM MORN1 RELN MCF2L KIF14 AK8 NRG1 ARHGAP31 MYO18A ANKZF1 TENM4 MYH10 ANKRD24 MYH8 INVS SLC22A8 SLC25A41 CHD1L C6 BLK NLRP2 STXBP5 DPYD BLTP1 SYNRG NRDE2 CNTNAP5 XKR5 C2CD3 CCDC81 FAM186A C10orf90 PIEZO1 PTPN13 CDSN NEK10 ZNF541 KALRN DNAI4 DYNC2I1 EP300 LTBP2 GORASP1 TSTD2 DNAH2 NOP2 SH3BP2 PTPRS ATP13A5 IQSEC1 PCNT ZDHHC6 FCRL6 ALG11 CIT POLL PLXNA4 ATG2A MYBL1 FRMPD1 MARF1 CHRNB4 A2ML1 ATP10B ABCC12 SLC24A3 AGXT EPX MUC12 DOCK3 LBP MYOM2 TBC1D5 TTLL5 AFAP1L2 DNAH11 MSS51 NHLRC3 NFX1 SIDT2 USP53 DAP3 SLC26A9 OCA2 HSD17B14 ADGRB2 KDM4E TTLL2 THOP1 KIF20B DRC7 PKDREJ ZC3H3 ZNF780B MAML2 MASTL DSC2 GOLM1 EPB41L4A CPXM2 ASXL1 SDK2 PPFIBP2 WDR11 OR11H6 PPP6R2 PARP10 WDFY4 ABCC1 BOD1L1 ITGB4 IFI35 NUP210 RTTN ZDBF2 SMARCAL1 GCN1 ALOX15B CATSPERE BAZ2B DBN1 SLCO3A1 CSMD2 PKD1L1 CUBN NRXN2 HLTF LRSAM1 TULP4 GALNT16 MYO9A URB2 MBTPS1 NRAP TLN2 PIEZO2 SPECC1L HLCS OR51Q1 TDRD9 ZNF721 MUC20 FREM2 HACD4 CCDC88C TAS2R19 FAM194C MAML3 LMNTD1 MAP9 CELSR2 SNRNP200 STARD9 LAMA4 SYNE3 ADAMTS4 CMPK2 CREBBP RP1 NLRC4 DCHS1 COL5A1 RYR2 PCNX1 CEP104 SACS ALPK3 VPS13C SRGAP1 ZC3H7A LARS1 RLN2 SSC4D PCDH15 EPG5 FKTN AKAP9 ARHGEF10 ZNFX1 ODAD2 PUM3 MLLT10 TOX2 TLR5 SIGLEC6 MYLK TRAPPC11 AGBL1 MYO9B FANCA DRC11 CECR2 NSUN7 ZEB1 QSER1 LAMB2 XIRP1 IQCN SLIT2 ZYX RAB11FIP2 DYSF CFAP92 SCTR ANXA7 ZNF76 COL12A1 COL6A6 C6orf89 ZNF491 CC2D1A TNC HEATR1 MDC1 DMBT1 SPNS3 DNAJC13 ALMS1 SPAG17 PEX1 ZNF532 VN1R2 TUBGCP5 MAST2 CD5 HMGXB3 MFHAS1 BDKRB1 DNAH1 CYLC2 FNDC1 PARM1 SHANK2 TGM7 NSUN2 DOCK4 KLC3 PDZD2 CNGB1 LAMA3 SPINK5 SPOCK2 JMJD1C DST GLB1L3 CCP110 ABCC10 TSR1 MACF1 CPA3 CNGB3 CKAP2 USP6 HADH TRPM1 PLEKHG4 DNAH5 MON2 CMYA5 SPPL2A COLEC12 TACC2 CEP128 ENAM CEP152 KRT12 UTP20 COL15A1 MYH11 FMO5 ATP8B1 ERICH3 SNAPC1 ACTR5 NGEF DHX35 PAPPA TRPV4 SORCS1 DOCK5 RFX2 ERICH5 LONP1 TICRR ZNF189 SLC12A3 DEPDC5 VPS13B HPS5 HMCN1 PKHD1 TNRC6A FRMD4B MYO6 MMS22L GALNT5 METAP1D ABCC11 SMC2 PALM3 NETO1 ACTR1B VPS8 TASOR2 PLTP CEP162 ADA2 CFAP46 NCF2 TTC28 SH3TC2 PLCE1 AGT ANPEP PKD1L2 BLTP2 VAV2 NAV2 GASK1A DSG2 WDR36 WASHC4 PPL ABCA10 MRPS10 PPEF2 ZACN MCM2 COL6A3 HSPA4L CHD6 ZZEF1 SLC4A11 SLFN12 VWA5B1 NBEAL1 MYH13 PLCL1 CUX1 OR10AG1 CHD3 CCDC18 P2RX5 ADCY10 UVSSA GCAT KAT2B LAMC3 SPATA31F1 TG LRP1B INSRR PDE6A SLC6A15 RAB17 APBB3 NEDD4 MFGE8 PLXDC1 RANBP17 EXO1 MOB3A PATJ IZUMO4 PHLPP2 GPR179 BRCA1 ANXA11 FSTL4 NBEA DIAPH3 ADGRD1 CEP131 IMPG2 ADCY3 ADAMTS9 PER3 MROH9 EVC CGNL1 CAND2 DENND4A PREX2 BDP1 HKDC1 NBN LAMC1 CCDC60 ITIH5 ADAM30 TCHH POLE MROH2B ARHGEF12 NEURL4 ALS2 FARP2 CD163L1 NLRC3 SNAPC4 SEZ6 ARAP2 KANK1 NCKAP5 OSBP2 SLC18B1 RBM20 EP400 CPVL GLDC TEP1 CNTRL CCN1 FANCM FMN1 NWD1 CLCN1 ANKRD30A MYO18B UBA7 LPP TRIP11 KIAA0753 OBSL1 ULK4 DTNB KRT82 LTBP1 MCM3AP UAP1 NPAP1 PELI2 RFTN2 MYBPHL IFT140 KRTAP13-4 CLEC2A MCC BAIAP3 ARHGEF17 QRICH2 ZNF440 NRXN1 ACSBG1 MROH7 C8B CUL9 NAV1 APAF1 IGDCC4 WFS1 ORC1 VWA3B CDAN1 MKI67 DNAH8 IL18RAP ROR2 COL7A1 SH3RF3 MYO5B GBP5 CYP2B6 SLCO5A1 DHX57 TRPM2 DOCK2 TDRKH SLC26A4 RTN4 SPEF2 UBR4 DOP1A CNOT12 ZNF30 SLC2A7 NID2 ARHGAP28 PXDNL LMTK2 MEF2A PDGFRB SEC23IP PIK3R5 CATSPERG ELP4 KIF13A MUC4 C9 ZFPM2 MTO1 CYP39A1 KDM5A ABCC3 FOXK2 PCLO ANKRD11 PLEKHA6 MKS1 INMT PITRM1 MAP7 MAST4 WDR41 REC8 EYS DNAH10 PLA2G4D PLCB2 TNN OR6T1 ANKRD35 STAB1 ZWILCH SLC4A3 JMJD8 MAPKBP1 MIDEAS TEKTIP1 SRCAP ADAMTS3 TULP2 PLD2 COL6A1 AKAP12 PPP2R3A ATP1A4 ZNF257 PGBD1 DLGAP5 MYH6 CDHR3 EPHA6 WDR27 RUFY4 CEP350 FSTL5 WASHC5 PPP1R13B OPN3 FAT3 CCDC80 GAD2 TBC1D32 B4GALNT2 SCYL1 STAB2 PREX1 DIP2B ATOSA NUP188 MUC6 BSN AHI1 CYP4F3 HIVEP1 FCHO1 WRN RAD50 POLR1A ANK1 PLXNC1 MYO10 ANKAR CCSER1 ACSF3 USPL1 FLNB F5 DIDO1 PCDHA12 NOM1 ADAMTSL3 BCO1 ATP8B3 PCK1 AMOTL1 ATF6 FBXW9 DCHS2 TMEM132B CHTF18 HIP1 PABPC1L ITGA11 MMRN1 DROSHA TNS1 CBLC KIF26B SEMA3D ITPR1 SLC26A7 FCGBP FRYL INTS1 ZNF638 MUC17 CCDC148 ACACB SLC15A5 WDFY3 FBP2 SPDL1 NEB BRWD1 B4GALNT1 GRM2 DNHD1 ATP12A SPMAP2 CNTN2 VAC14 LRP2 TPR COL14A1 WDR25 AGRN NEBL BPIFC ABCA3 PIK3C2G OR52B2 RAP1GDS1 TARBP1 TGFBR3 NLRP1 USP54 MTUS2 SPEG ZGRF1 IGFN1 LAMA1 DNAJC17 ZNF816 POLQ ABCA1 DEUP1 WDHD1 SLC12A9 PTPRB PEG3 FAM184B MSH6 ATG2B FREM3 HSPA12B COL9A1 SI SPTBN5 COL28A1 GPR108 SYNJ2 REV3L NSD1 SRRM5 TCF25 SNUPN BRCA2 TENM2 ZMYND15 SIPA1L1 MYH7B CEACAM18 TGFBI TCERG1L PLXNB2 NCAPD3 HHAT TSC2 ATR FLT1 GBE1 ADGRF3 MDN1 PASK ROBO4 KATNIP STIL KRT72 MYBBP1A PDIA2 GRHL3 TJAP1 SMYD4 NUBPL PPP4R3B AP3B1 VWF OPRL1 COL1A2 POLD1 TNS2 HHIPL2 CACNA1A ZNF292 LGALS13 MEFV PLCB1 HK2 CR1 ABI3BP AKAP1 ZFHX4 IGSF10 CD300LF ANKMY1 LIMCH1 AZIN2 ROS1 HERC1 ETV4 LGR5 TIAM2 VWA2 TAPBPL PEAR1 PFAS LRRK1 CEP290 AMOTL2 OTOF CPLANE1 TTC31 PTPN22 SIPA1L2 ZFYVE9 KIAA1549L WDR1 USH2A RABGGTA TRERF1 IFIT3 GPATCH8 CFTR MYH9 MUSK LRR1 TECTA LOXHD1 DOCK1 KIAA0586 MED13 WIPF2 PARD3B TMF1 MTRR B4GALNT3 TMC5 GOLGA3 FER1L6 LRGUK CEP120 GOLGA4 ERCC4 ATP7B WDR17 ABL2 SSH2 PDZRN4 SORL1 EML6 MYO1C MYO5A NIN HEATR4 RYR3 IL27RA LAMA5 MCM3 CLMN LILRA2 CD44 C8A ATF7IP THADA SLC7A14 LZTS1 MASP2 S1PR3 PCM1 ARHGAP27 COL4A3 DTNBP1 SCAF11 CEMIP PYGM PLEC NUP210L OTOP2 NOTCH3 NLRP5 SON SRRM2 GSN TDRD1 TELO2 CSF3R APC EPHA10 HTT COL6A5 CCDC40 NRP2 GRIP1 INPP5F SLFN14 TRIM63 ARHGEF10L BMP2K MGAM SDR42E1 UNC13A SAMD9L SCYL2 LYST CSNK1G1 KIAA1217 AK9 STK10 RGS22 ALDH9A1 NUP205 MCTP2 CEP192 NCOR2 AHSG MUC16 NUP98 TMCO4 CES3 DNAH14 RIC1 ABCA5 TGS1 AHNAK PLEKHG5 CDH23 ARHGEF18 RBM33 DOCK8 RRP36 FN1 PDZD8 ZFYVE26 PEAK1 ACSM5 TP53BP2 DNASE1 AHNAK2 CCDC82 CFAP251 CAVIN2 ANO5 VPS13A URB1 MICAL3 ITGA1 DHTKD1 GPR142 PCDHA1 MYO5C TEKT5 PCARE NFASC EEPD1 VPS41 NHSL1 NOL6 SLFN11 LPIN2 ZNF596 NOP14 ZNF234 SPTB HELZ TMEM131L ALOX15 CSF1R CACNA2D4 CCT7 SETBP1 SFSWAP RIC8A MAML1 MINDY4 ERBB2 VIT NPC1 C16orf96 HELZ2 NPHP4 AIPL1 SMYD1 SZT2 IMPG1 PPP1R15B PHKB NID1 IL23R ACADM NRP1 TMCC3 SLC41A3 SPATA31D1 CPZ IGSF5 LIPE SH3TC1 LAMA2 SPATA18 EIF5B OSMR SLC12A1 MYOM1 PRKN CASZ1 LRP4 TEDC1 NFAT5 NMUR2 IGF1R ADGRA3 DISC1 RNF213 GABRR2 HAVCR2 CENPE ADAMTS14 TATDN2 DBH POFUT3 PLXND1 DDIAS MTMR7 RNF25 KRT13 CLIP4 C6orf132 SPATC1 HERC6 TTBK2 BCLAF1 EEA1 MAP4 RELL1 RICTOR SH2D3A VPS13D SLC26A8 ALPK1 OPRM1 PDE4DIP LRBA NLRP13 CPA6 NFXL1 COLQ RIN3 ARFGEF1 FBN2 SHROOM3 LAMB3 SLITRK3 RRBP1 TET1 TJP1 MSH4 AQR ATXN7L1 RPGRIP1L EHBP1 NUP214 PHLDB1 TLR10 MYBPC2 NCKAP5L DNAH9 BRIP1 MLH1 FCRL5 SHPRH PTK2B PAPLN DDX52 NDST4 ACBD5 NEK3 MYO7B MED1 PWP2 ANKRD31 CACNA1S ELP1 LRIG1 TEX15 PI4KA FER1L5 ZNF215 COL24A1 TASOR PRRC2C KRT84 PADI3 CNTLN MYO7A SORBS1 POP1 FBN3 TTLL4 GPAA1 KRT71 DNAH17 PTCH1 PKD2L1 PLA2R1 NOTCH2 RTEL1 UNC13B SCUBE1 MYH1 ARAP1 TEX14 MAP3K4 LPA UNC13D ARHGEF19 SIPA1L3 PKHD1L1 PDCD11 SERPINA9 MEAK7 ANO1 MAD1L1 SPDYE4 PCDHGA9 SCN4A ZNF778 TEAD3 ZNF519 ZNF442 PPP1R3A MRE11 FCER2 ITPRID1 KIAA1549 RIPOR2 ITGA10 CENPT ZNF135 MAP1B CCDC158 HECTD1 CACNA1I ITGA2 NEO1 RPL3L CACNA1E TRPM3 XDH MCPH1 CDH3 KNTC1 SDE2 ASPM KCNK16 CPXM1 MYOF TRIM66 DUS1L MUC2 PLXNA2 PRDM15 TMPRSS9 ADAM19 DLC1 FAT4 RGS12 MAP1A ADCY9 SBF2 CEP135 CATSPERD OLFML2B ALKBH8 SNX19 UGGT2 EXPH5 OR4X1 CCDC170 CLCA2 ZFP69B DMXL2 WDR81 CEP250 COL22A1 SEC16A ZBTB10 PTPDC1 RDH16 CHI3L1 POLG LRRC31 SLC46A2 TESK2 PAN3 DBT GSE1 RALGAPA2 HECTD4 SLC47A1 IQGAP3 EFCAB6 APOBEC3F BPTF SLC44A2 XYLB MYBPC3 PTPRH TRIOBP STAG3 NCOR1 ESYT3 IGSF22 FRAS1 NPAT PRR14L MYCBP2 MME PIDD1 WDR90 SAG TRPV3 ABCA7 INSR XIRP2 PRRC2B GPHN RYR1 SLC47A2 OR8D1 ABCA12 GPT SDK1 TRPV5 MYO15A MGA FAT2 NLRP12 AKAP13 TPD52 ATP2C2 LYG2 ABCC4 PTPRU DNMBP ZNF266 USP34 LAMB4 TRAPPC9 NELL1 FCAMR CTC1 ALPK2 ADGB SMG6 CDHR2 THOC5 TBC1D31 GPRC6A MYH3 IFI16 RIF1 ZNF577 USP43 ZNF425 VPS33B GEMIN5 WNK1 SORCS2 LRP1 TBC1D9B SPEN GEN1 THAP3 HYKK CENPF LAMC2 OPLAH NRCAM CACNA2D3 C14orf39 CNOT1 TMEM232 IFRD2 UNC5C LRRC75B FAM186B ITGAM OTOGL KRT76 NLRP8 RAD51B PCDHB11 DPEP3 NCAPG2 FLG ACSBG2 CEP68 QSOX2 ZNF599 CEBPZ AASS TP53BP1 HSPG2 TENM3 PLD1 SVEP1 SPTA1 FAT1 IQGAP1 ZNF318 INO80 TCOF1 ADAMTS18 PARD3 KRT40 UBXN11 FASN AGGF1 HDHD3 GBP2 ZC3H11D IGF2R ITPR2 CALD1 VPS18 CACNA1H SOS2 PLB1 AK7 PRDM2 ABCA9 LRRIQ3 UMODL1 SFMBT2 MRGPRX1 CP GPR39 THSD7A KIF16B PRDM10 CYP2C18 PDILT PRCP EPOR OBSCN USP24 KIAA0319L CPNE1 DUOX2 MAN2B2 HRNR E2F3 TTN CSMD3 FOXRED1 MTUS1 NHSL3 NUP153 MICAL2 RASGRP3 MMP19 ATP13A1 ADGRV1 RPS6KC1 GXYLT2 DSPP SAMD9 ABCC2 PUS7L NAV3 DNAH7 CCDC39 PIWIL2 NTMT2 MAP3K19 CYP24A1 ITIH4 PALS1 ICAM1 SMAD9 APOB PCDHB1 FER NOD2 DMRT3 FYB2 CCDC73 DCST2 SLC34A2 ABCA4 PTPRZ1 OR5P3 SVIL TSPAN32 UNC80 CSMD1 HIVEP3 SCUBE3 RPAP1 WHRN ZFHX3 DNAH6 RAP1GAP ECPAS MYO1A RBM44 INTS10 ARAP3 ABCA13 PHC3 RAD54L2 SYCP2L PTPRK ROBO3 SORBS2 CDH13 OGG1 HORMAD2 XKR9 QRSL1 ACE TDRD6 CFAP74 PIK3C2B FREM1 ADNP2 TPCN2 ATP4B AGL VCAN MYO3A CCDC180 DYNC1H1 SLC26A11 MUC5B DNAJC10 PPRC1 CFAP44 EPS8 PKN3 CEP57 NBAS TTF2 UACA RTL1 PCNX3 SYNE2 FARSB C7orf57 MYH14 MOGS PRAG1 ODAD3 DNAI3 NEIL3 LRTM3 ADGRF1 CDK5RAP2 ARRDC1 UTRN PTPN14 SPG11 SYDE2 ZBED2 CLTCL1 XAB2 DNA2 ASXL2 SCAPER TRAP1 SH3PXD2A KIFC1 IFIH1 NAT8 CSAD CRYBG3 ATM VWDE KIF4B DMXL1 FCSK PCNX2 VWA8 IGHMBP2 SETX TMC8 EIF4ENIF1 KCNK5 NAT1 SCARF1 GLDN DYNC2H1 CX3CR1 SCN9A
Column: MDS-33-1591-s007.xlsx-Table_S7_ParkWest_SGA_nonsynony-Table_S7_-_ParkWest_nonsynonymous_variants_Burden_gene_test
Caption: cohorts (Table 1). The results for all tested genes are shown in Supplemental Tables **S7**  Table S7. ParkWest_SGA_nonsynonymous_Burden  Click here for additional data file

Paper: PMC6282592 (part 2 of 2)
